Paper: PMC6431629
Source: Rummagene, which extracts columns of genes from supplementary tables. Genes are given as human symbols even where the study used another organism, and not in the table's order.

Column: Table_1.XLSX-Foglio1-Domestication_Benítez-Burraco_et_al_2017_Theofanopoulou_et_al_2017
Caption: the list delivered by Theofanopoulou et al. (2017). The merged list encompasses 764 genes (**Supplementary Table S1**)  Set of genes considered in this study and predicted functional links between selected genes according to String 10.5  Click here for additional data file
Genes (739): SPMAP2L BTAF1 FER SYNJ2 CUX2 MORC1 PPFIBP1 CENPM TOE1 ARL9 SLC67A1 LTF GRID1 ENTPD7 KIT TAS2R3 SKI PRR11 NCAPG CDK5RAP1 NOL4 SOX10 POLR1E XPC TFCP2L1 SCARB2 LCLAT1 SMIM23 IFT81 WDR62 MC1R POMC SMG1 SYNM SNRPD1 CELA1 LYST SDAD1 CAST SEC24A BCAP31 NECTIN3 SETMAR SKA2 TF DOCK2 ITPR3 TRDN MARK3 RBM11 PLCE1 NR3C2 KIF1C SLC9A6 IGHMBP2 FN3K CXCL10 ULBP3 TNKS2 HSPD1 PDRG1 VDAC1 CYP27B1 GABRA5 UBXN10 HECA IGSF1 GALR1 S100A12 CENPE TEKT3 PRKCZ ZMYND10 MAGOH HOPX THBS2 NEK4 HMMR CAV2 FGF8 RNPC3 HADH CYP1A1 KIRREL2 SLC22A15 ACOX3 NRXN1 ZNF555 RHPN1 ART3 PDE4D ARID1B SPMIP7 APEH CBY2 PRSS2 NR3C1 MTRF1 DBI FAM131B ABCA5 SH2D5 NOCT KITLG KRT71 MSI2 LCAT GPATCH8 ASAP1 PRKAG3 F9 LILRA6 MT1F NCAPD3 ZNF286A WIPF2 SLC6A17 SMYD2 TMEM71 LIN28B METAP2 VWC2 BRAF ZNF521 ROBO1 NR2F2 C4orf33 RAPH1 KLF4 ASB11 TRIM16 SMO ATL1 GAK NOSTRIN MAOB TRA2B MGAM JAM3 NIPA2 PSPH ABHD1 ADRB2 JPH3 MMP16 MSRB3 PHLDB3 MAP7D3 CCNT2 STC2 NPAS3 C17orf67 SHC4 ECHDC1 EVC2 PPARD ITGA2B SRRM2 ABAT DDC ZNF622 BRCA1 NFAM1 SREBF1 EHBP1L1 INPP4B ABCB10 PCDHA1 MOB4 TXN2 XCR1 CADM2 RXFP2 EDNRB CARD19 FAT4 BARD1 ANKDD1A STKLD1 NRF1 PTPRS LAMC3 RYR1 SLC35D1 WDR17 THYN1 PHF20 FAM114A2 CYB5R1 CBX2 SURF2 FANCB FANCA WWC1 MCF2 PEX7 CCNJ MARVELD3 VWDE COL11A1 RABL3 COX4I1 PSMB7 SCRIB CCDC38 NUMB RAB3GAP1 DPEP3 RANBP17 FGA SENP7 GOLGA1 OR9A4 TAOK1 CRH RASGEF1B UBE2B ANKRD2 ARHGAP26 RTP3 PLXNA4 ABCA10 MYO15A IGSF9B COMMD1 ITGA9 LINGO2 RSL1D1 FOXD3 FCRL4 FAF1 EPS15 GRIK2 C22orf31 PLAC1 TLX3 FBXW10 GPRIN2 SEMA6A FOXJ3 TMEM59L PLA2G2E ZNF679 TCTN3 SLC41A2 KIF22 TEX14 ZC3H3 TTC21B SH3GL2 ADGRD1 LATS2 PRX ANKRD49 PLPP5 TSTD2 HEPH HAS2 GPRC5A MAFK ZNF436 MYOF NAPRT TAS2R1 LAP3 CERS3 PML COA5 MARK2 DNAJA1 ZNF492 DAPK1 CRYM MYO9A JMJD1C VEZT NPTX1 CAV1 VRK1 FRMD7 NCOA6 ERBB4 FHL1 HSD3B7 LHFPL3 OMA1 PRKAG1 MAP3K1 HTR4 KDM3A PAX2 NT5DC2 EDC3 GPRASP2 RUBCN TYK2 C3orf62 CAGE1 UVRAG TBXAS1 IPO4 COA8 MRPL11 GCNT7 COBL SCN9A MED23 PRSS3 ADAMDEC1 FOXI1 ZFYVE19 SPTBN5 RSPO2 AMACR NDUFB1 SLC39A7 BPI WASF3 SETD9 ENKUR TNFRSF9 KDR SOX2 GGT7 ABCG1 RELL1 P3H2 PLA2G3 PDE7B FABP5 ADAMTSL3 RALY POP1 GP2 INHBC MKKS STRIP2 ACOT11 COQ10B KIF27 USP45 KLHDC4 ASTN2 TH CACNA1D TXNRD2 FRMPD1 AKAP1 ZNF516 AMBRA1 ANK1 MC4R RRN3 CASP7 ZFAT PMEL OR4D6 SENP5 VPS26B NFKBIZ SPATA19 FBXO10 ADAM2 ETV4 CATIP LIAS CSPP1 PCDH18 MERTK PIK3C3 OLIG1 LRRC32 MFAP3 NUP133 PTPRR SCPEP1 CD36 SPTAN1 MRPL52 ECRG4 SCP2D1 KRIT1 OPCML ACOT8 SLC43A1 TMEM132D ASIP CROCC HSPE1 FBXW10B CLK3 WIPF3 SOX6 FBXL22 GNG10 CD48 MCHR2 STK11IP IMMP2L MYBPC1 IFT80 ZNF236 FGF13 PHF2 KCNK10 GEMIN7 NID2 CYP26C1 STARD6 ADAMTS13 LRRN3 XPO6 YWHAH RCSD1 MTIF2 ASTN1 NEK1 THUMPD1 MATN2 DEFB103B FGFBP3 TRMT10B ALDH16A1 DNTTIP2 CETN3 AHCYL2 ALDH18A1 ZZEF1 SLC6A1 OR13C8 DGAT1 COL14A1 SDK2 ARB2A MIF4GD MC2R PPP2CA SOCS4 GLRA1 NOTCH2 SIAE GDNF GPR139 FGF4 PAFAH2 IQCB1 HPS5 C5orf15 WNK2 TMEM242 TMEM114 CNTN6 EEA1 RIMKLA PRKG2 COL9A3 SLC35F5 TAS2R16 ETNPPL SLCO1A2 DIPK1A TVP23C LDAF1 SERINC3 DMRT3 ALK GNPTAB SLC22A13 HERC2 MAP7D2 LRRC36 CEP97 METTL8 FSTL4 LAMC2 PKD1L1 PLPP1 GRHL3 ARL6IP1 GAPDHS DUSP19 MAP3K4 AIRIM NTM TRIM59 ACOX2 ACSF3 EIF2S2 FBXW11 SLC39A8 FCMR SDHAF3 CHMP4B CRTC3 RABGAP1L AK1 PITRM1 B3GLCT APOBEC4 HS6ST2 PAX3 SYTL1 TPH1 CYFIP1 URB2 SLC5A4 KATNIP ACSM5 FGD6 OTOF MVK ABCG2 GNAT3 ELF2 CEP68 CALCB MPV17L TRMT61A BKGD FAM107B NKAIN2 RET TUBGCP5 SGCD DACT1 RALGAPA2 CYP26A1 MARCHF7 FLACC1 JHY ISG15 ENTPD1 NRG4 MAP3K19 BMP15 ACAD8 COIL POLI TBC1D9 IGF2 FGF5 CCDC70 OR2B11 BAZ1B C8B CDKL3 PRMT3 INPP5J DLL3 RELT RFTN2 GRIK3 PCSK5 ZPBP ATXN7L1 CDRT4 SMC4 NIPBL CACNA1C FBXO28 STX7 KYNU GRIA1 REC114 PTPN4 NTAN1 IKZF1 RPL31 PDXDC1 TRAPPC8 STK10 SUSD3 SEC63 PRICKLE4 HS3ST4 CTTN ALDH1L2 HEATR5B SEMA3D STAB1 CKB ARID3B NUDT15 TYRP1 CD93 PROM1 WFDC8 DEFB119 FCHSD2 GGT6 STARD5 HMGA2 CYP1A2 FRMD6 DTD1 HEPACAM2 STXBP6 DCC SOX9 BAG5 DNAAF8 ACMSD CKM SLC5A1 MT2A MICOS10 ITGBL1 ZNF780B COL22A1 CCDC82 AHCY NUP54 SNAP29 ANKRD50 DLGAP1 PLEKHH1 DNAH9 PLAG1 PPM1D PDE5A ACOT13 KDM6B GNG4 DHDH WDR90 JRKL SF3B1 CLDN17 TTC39A SPATA7 ZP2 CIB4 MIER3 EDN3 PCDHB4 RBP5 TOGARAM2 RNF103 PLAC8L1 FBN3 SLC46A1 CAVIN4 DEUP1 MYLK3 TCOF1 RPL3 MAPK10 SNCG PARP12 CUL1 OR10K1 GPR15 EMC2 STS OR51A7 MAOA PSTK PJA2 TRIO RNF144B ACSS2 OPTC UMOD LIMD1 MBP LRP1B CLEC5A PDILT NXPE3 REEP1 SLC25A38 GRIA2 NPFFR2 FGF18 MITF SKP1 HSPA13 MIIP PDE4DIP COL6A3 SAE1 SMG6 CHD7 FBXO31 GPR174 CDH1 DSCAM COX4I2 UNC93A TVP23B EPHB4 PUSL1 SETBP1 PLEKHM3 BICDL2 LMF1 NOLC1 TP53BP1 MSTN TAS2R38 IGSF3 TMEM182 GPRC5B SUN3 HIPK2 TRPM1 LSM3 ANKS4B BMPR1B KIAA1549 SPHKAP CDH6 MARCHF10 RHBDD1 DCST1 MBD2 TRPV6 PPP1R13B NINJ1 DNAJB9 SMAD2 COG6 RNASE6 EYA1 LRIG3 TCTN1 PARVG ACTA1 SRP72 PLIN3 SPINT1 DNAH3 SPATA21 NRG2 CD27 CNGA2 CPEB3 METTL22 IGF1

Column: Table_1.XLSX-Foglio1-Neural_crest_Benítez-Burraco_et_al_2017
Genes (82): RHOB HOXA2 MSX1 ITGB1 CDH2 SDHD NEUROD1 EDNRA EDN1 KIF1B MITF TBX1 ID3 ETS1 ASCL1 SNAI2 WNT7B SOX9 NRP2 GFAP OLIG2 GSC SOX10 PMP22 ROBO1 OLIG1 ZIC1 MAX DCT MSX2 ISL1 DLX6 ROBO2 COL1A2 HDAC9 GDNF FGF2 PHOX2B LHX2 RET NEUROG1 TFAP2A HES1 DLX5 PAX7 WNT1 HOXA3 GBX2 EFNB2 BMP4 VHL CDH6 POMT1 FGF8 NF1 ALX1 GLI3 BMP7 COL2A1 FOXD3 EFNB1 TMEM127 EDN3 ZEB2 SDHB PAX3 NRP1 ALX4 BMP2 EDNRB SNAI1 HOXA1 SOX5 GJB1 LHX1 HOXB1 BDNF HES5 WNT6 CRKL ALX3 TWIST1

Column: Table_1.XLSX-Foglio1-Williams_syndrome_genes_DECIPHER
Genes (23): CLDN3 LAT2 DNAJC30 FZD9 ELN ABHD11 STX1A TBL2 METTL27 BCL7B RFC2 FKBP6 GTF2IRD1 CLIP2 TMEM270 EIF4H BAZ1B LIMK1 GTF2I BUD23 VPS37D MLXIPL CLDN4
